Paper: PMC11537157
Source: Rummagene, which extracts columns of genes from supplementary tables. Genes are given as human symbols even where the study used another organism, and not in the table's order.

Column: v1.xml-Table_4-Gene
Genes (9): ATM BRCA1 BRCA2 CDKN2A MLH1 MSH6 PALB2 STK11 TP53
